Source: Rummagene, which extracts columns of genes from supplementary tables. Genes are given as human symbols even where the study used another organism, and not in the table's order.

Genes (6): MT-CO1, MT-CO3, MT-CYB, MT-ND4, MT-ND4L, MT-ND5
Column: main.nxml--Gene
Caption: A wide variety of mutations were detected (**Table 1**)  Mutations found in cells taken from crypts with single and multiple complex deficienciesMT-ND5MT-RNR2MT-CO3MT-CO1MT-TEMT-ND4LMT-ND4MT-CYB

Paper: PMC2887930
